Paper: PMC11252124
Source: Rummagene, which extracts columns of genes from supplementary tables. Genes are given as human symbols even where the study used another organism, and not in the table's order.

Column: 41467_2024_50036_MOESM4_ESM.xlsx-Fig_4-Unnamed_17
Genes (5): CCL2, CXCL1, CXCL2, IGFBP3, IL6

Column: 41467_2024_50036_MOESM4_ESM.xlsx-Fig_5-Unnamed_3; 41467_2024_50036_MOESM4_ESM.xlsx-Fig_5-Unnamed_9
Genes (87): ACVR2B, ADAM8, ADAMTS15, ADGRB1, ADM2, AGTRAP, AKAP13, AKT1, AMOT, AP3B1, BNIP3, C2CD3, CACNA1C, CACNA1D, CACNB3, CAPZA2, CD40, CLIC4, COL18A1, COL1A1, CRELD1, CYB5R3, DDR1, DHCR7, DUSP6, EFNA1, ELMO2, EPHB2, F2RL3, FOXF1, GATA2, GATA3, GATA5, GNA11, GNAQ, GPER1, GYS1, HIF1A, HSPG2, INSR, ITGA3, ITGB3, JAM3, KCNE2, KCNIP3, KCNJ12, KCNK15, KCNMB4, LEMD2, LGALS3BP, LUZP1, MBD3, MMP14, MYLK, NDRG4, NDUFS6, NRARP, NUCLEOLIN, PDGFRB, PDLIM3, PDPK1, PHF21A, PKNOX1, PLG, PPARA, PRKAR1B, PRKCA, PTPMT1, RAMP2, RAPGEF3, RHOJ, SCARB1, SGPL1, SH3PXD2B, SHB, SIX1, SMTN, SMYD1, SRC, TBX20, TCF21, TFDP2, UBP1, WNT2, WNT5A, ZDHHC16, ZMIZ1
